Paper: PMC11282746
Source: Rummagene, which extracts columns of genes from supplementary tables. Genes are given as human symbols even where the study used another organism, and not in the table's order.

Column: 12964_2024_1759_MOESM1_ESM.docx-2-ABCC1
Genes (17): ACO1, ACSF2, ACSL4, ACVR1B, ALOX12, ALOX12B, ALOX15, ALOX15B, ALOX5, ALOXE3, ANO6, ATF3, ATG13, ATG16L1, ATG3, ATG4D, ATG5

Column: 12964_2024_1759_MOESM1_ESM.docx-2-EGLN2
Genes (16): ELAVL1, EMC2, EPAS1, FBXW7, FLT3, G6PD, GABARAPL1, GABARAPL2, GLS2, GOT1, HIF1A, HILPDA, HMGB1, HMOX1, HRAS, IDH1

Column: 12964_2024_1759_MOESM1_ESM.docx-2-NCOA4
Genes (17): NOX1, NOX3, NOX4, NOX5, NRAS, PANX1, PEBP1, PGD, PHKG2, PIK3CA, PRKAA1, PRKAA2, RPL8, SAT1, SCP2, SIRT1, SLC1A5

Column: 12964_2024_1759_MOESM1_ESM.docx-2-CDO1
Genes (17): ATG7, ATM, ATP5MC3, BACH1, BAP1, BECN1, BID, CARS1, CDKN2A, CHAC1, CS, CYBB, DNAJB6, DPP4, DUOX1, DUOX2, EGFR

Column: 12964_2024_1759_MOESM1_ESM.docx-2-MAPK1
Genes (15): IFNG, IREB2, KEAP1, KRAS, LONP1, LPCAT3, LPIN1, MAP1LC3A, MAPK14, MAPK3, MAPK8, MAPK9, MIOX, MTDH, MYB

Column: 12964_2024_1759_MOESM1_ESM.docx-2-TNFAIP3
Genes (16): SLC38A1, SNX4, SOCS1, TF, TFR2, TFRC, TGFBR1, TLR4, TP53, ULK1, ULK2, VDAC2, WIPI1, WIPI2, YY1AP1, ZEB1
